Gene lists read by software from the paper's tables and supplementary files (Rummagene). Names were converted to human gene symbols, whatever the organism studied; row order is not kept.

Genes (86): ANKRD13C SLK ASAP2 ADGRA3 SLF2 NEK9 BZW2 EXOC6B HOMER1 NAB1 SRCAP PICALM DCUN1D4 TNFRSF21 ASPH MORC3 ZBTB46 EMB UBA2 SETD3 MTO1 NARS2 ARFGEF2 RNF214 TNPO1 TFAP4 MLH3 SLC30A6 GRHL2 ATXN10 RAB11FIP1 UBR5 SLC4A7 IL20RB PATJ AAGAB PGAP1 KPNB1 TBC1D23 RBM39 AEBP2 GLS LRBA CHD2 PTP4A2 NPAT CDCA7 AGAP3 CLNS1A SFI1 DNAAF11 SMURF2 ZNF638 GFM2 ZNF324 SLC60A2 NAXD NAA15 CAMSAP1 CUL5 ARPC2 LMTK2 CADM1 DENND4C SLC35E2B TBCD GSE1 BAZ1A ALS2 ARHGAP12 SOBP TASP1 NFKB1 ZNF562 NECTIN3 NUDC PHLDB2 DTL CTNNA1 CRAMP1 DOCK5 ZFAND6 ERBB2 BPTF DYNC1H1 IMMP2L
Column: mmc2.xlsx-Sheet1-Unnamed_1
Caption: and HCC827/GR cells, consisting of 32 upregulated and 62 downregulated circRNAs (Tables S1 and **S2**)  Table S2Differentially Expressed circRNAs in HCC827 and HCC827/GR Cells

Genes (24): DHX16 SF1 PRPF8 U2SURP HNRNPH1 SRSF1 HNRNPUL1 LSM5 THOC2 HNRNPA1 SRPK2 SNRPA DHX8 SRSF11 PROM1 HNRNPK SF3B1 SRRM1 PRPF3 SOX2 GAPDH ABCG2 NANOG CCAR1
Column: mmc3.xlsx-Sheet1-Table_S4_Primer_pairs_used_in_this_study
Caption: to the manufacturer’s instruction. The primer sequences used in this study are shown in **Table S4**  Table S4Primer Pairs Used in This Study

Paper: PMC7452060
